Paper: PMC12428595
Source: Rummagene, which extracts columns of genes from supplementary tables. Genes are given as human symbols even where the study used another organism, and not in the table's order.

Column: cells-14-01397.nxml-Table_A1-Gene
Genes (7): NLRP3 GSDMD GBP5 P2RX7 GBP6 NLRC5 AIM2
